Gene lists read by software from the paper's tables and supplementary files (Rummagene). Names were converted to human gene symbols, whatever the organism studied; row order is not kept.

Genes (6): CD14 TLR1 TLR2 TLR4 TLR5 TLR9
Column: fimmu-05-00336.pdf-9-Unnamed_0

Paper: PMC4105827
